Paper: PMC8414719
Source: Rummagene, which extracts columns of genes from supplementary tables. Genes are given as human symbols even where the study used another organism, and not in the table's order.

Column: 12943_2021_Article_1413.nxml--Genes
Caption: 4, and the evaluated functions related to cancer and drugs are summarized in Table **1**  Summary of functions of eccDNAs related to cancerEGFRMYCEGFR, MYC, CDK4 and MDM2METEGFRvIIIMDM2MYCNDHFRMDR1Not definec-MycmicroRNA
Genes (6): EGFR, MYCN, DHFR, MYC, MET, MDM2
